Paper: PMC11085905
Source: Rummagene, which extracts columns of genes from supplementary tables. Genes are given as human symbols even where the study used another organism, and not in the table's order.

Column: nutrients-16-01280.nxml-Table_1-Target_Gene
Genes (12): CAT CDX2 FFAR2 FFAR3 GAPDH IL10 IL6 MT-CO2 NLRP3 SOD1 TJP1 TLR4
